Source: Rummagene, which extracts columns of genes from supplementary tables. Genes are given as human symbols even where the study used another organism, and not in the table's order.

Genes (9): ADAMTS13, C2, C3, C7, CD36, CR1L, CSF2RB, DGKE, ITGAM
Column: MGG3-12-e2288-s001.docx-0-Gene
Caption: for a causative mutation in this family with aHUS (Zhao et al., 2020; Table **S1**)  Data S1  Click here for additional data file

Paper: PMC10767574
